Paper: PMC4414164
Source: Rummagene, which extracts columns of genes from supplementary tables. Genes are given as human symbols even where the study used another organism, and not in the table's order.

Column: oncotarget-06-3932.pdf-6-Gene
Genes (7): CD82, CSTB, HPRT1, ICAM1, MMP2, MMP9, RECK
